Paper: PMC4496192
Gene lists read by software from the paper's tables and supplementary files (Rummagene). Names were converted to human gene symbols, whatever the organism studied; row order is not kept.

Column: oncotarget-06-8914-s001.pdf-0-Gene
Caption: marker genes were downregulated and many mesenchymal marker genes were upregulated in U87AR cells (**Supplementary Table 1**)
Genes (11): CLDN19, SMAD3, LAMC1, TJP2, CDH2, CERT1, SNAI2, ITGB6, FN1, TGFBRAP1, CDH11
